Paper: PMC6240360
Gene lists read by software from the paper's tables and supplementary files (Rummagene). Names were converted to human gene symbols, whatever the organism studied; row order is not kept.

Column: v1.xml-Table_1-Modifier
Genes (9): SCARB2, GRN, GBA2, UGCG, TFEB, ITCH, PSAP, GBA3, MTX1
